Paper: PMC10273406
Source: Rummagene, which extracts columns of genes from supplementary tables. Genes are given as human symbols even where the study used another organism, and not in the table's order.

Column: fpsyt-14-939650.nxml--Gene_name; fpsyt-14-939650.pdf-1-Gene_name
Caption: in vivo according to a bibliographical analysis, as described in Gutiérrez-Casares et al. (31) (**Table 1**)  Identified protein targets for lisdexamfetamine and methylphenidate (31)TAAR1SLC18A2SLC6A3SLC6A2SLC6A4MAOAMAOBHTR1A
Genes (8): HTR1A, MAOA, MAOB, SLC18A2, SLC6A2, SLC6A3, SLC6A4, TAAR1

Column: Table_1.XLSX-A-Unnamed_2
Caption: depression and depression + anxiety; molecular definition of each comorbidity can be found in **Supplementary Table A**  Click here for additional data file
Genes (348): ADCY8, ADGRL3, ADRA1A, ADRA1B, ADRA1D, ADRA2A, ADRA2B, ADRA2C, ADRB1, ADRB2, ADRB3, AGRP, AIF1, AKT1, AKT2, AKT3, ANK3, APLN, APOE, ASMT, ATP1A2, ATP1A3, AVP, AVPR1A, AVPR1B, BAG1, BCL2, BDNF, BECN1, BID, BMAL1, C4B, C5, CACNA1C, CADM1, CAMK2A, CAMK2B, CAMK2D, CAMK2G, CAMK2N1, CAMK4, CASP3, CAT, CCK, CCL11, CCL2, CCL24, CCL27, CCL5, CCND1, CDH13, CDK5RAP2, CDKN1A, CHAT, CHRM2, CLOCK, CNR1, CNTFR, CNTNAP2, COMT, CREB1, CREB3, CREB5, CREM, CRH, CRHR1, CRHR2, CRP, CRY1, CRY2, CSNK1D, CSNK1E, CXCL10, CXCL8, DBH, DBI, DEPTOR, DLK1, DMD, DNMT1, DNMT3A, DPP6, DRD1, DRD2, DRD3, DRD4, DRD5, EEF2, EEF2K, EGR1, ERBB4, FGF1, FGF2, FGFR1, FKBP5, FLOT1, FLT1, FOS, FOXP2, FTH1, FTL, GABBR1, GABBR2, GABRA1, GABRA2, GABRA3, GABRA4, GABRA5, GABRA6, GAD1, GAD2, GAL, GCG, GDNF, GFAP, GH1, GIT1, GLO1, GLP1R, GLUL, GNG4, GNG7, GPER1, GPX1, GPX2, GPX3, GPX4, GPX5, GPX6, GPX7, GRIA1, GRIA2, GRIA3, GRIA4, GRIK1, GRIK2, GRIK3, GRIK4, GRIK5, GRIN1, GRIN2A, GRIN2B, GRIN2C, GRIN2D, GRIN3A, GRIN3B, GRM1, GRM2, GRM3, GRM5, GRM7, GRM8, GSK3A, GSK3B, GSR, HCRT, HCRTR1, HCRTR2, HDAC4, HDAC6, HDAC8, HDC, HMGB1, HRH1, HSPD1, HTR1A, HTR1B, HTR2A, HTR2B, HTR2C, HTR3A, HTR3B, HTR4, HTR5A, HTR7, IDO1, IDO2, IFNG, IFNGR1, IFNGR2, IGF1, IGFBP2, IL10, IL12A, IL12B, IL13, IL16, IL17A, IL1A, IL1B, IL1RN, IL2, IL2RA, IL2RB, IL4, IL5, IL6, IRS2, KCNAB1, KCNJ6, KCNK1, KDR, KISS1, KRAS, KSR2, LAMA1, LCN2, LEP, LGALS3, LTA, MAOA, MAOB, MAPK1, MAPK11, MAPK3, MC4R, MECP2, MEF2C, MLST8, MMP2, MMP7, MMP9, MTOR, NCAM1, NCAN, NDUFS7, NEGR1, NF1, NFE2L2, NFKB1, NFKB2, NGF, NGFR, NLGN4X, NOS1, NOS2, NPAS2, NPAS4, NPS, NPSR1, NPY, NPY2R, NR3C1, NR3C2, NR4A2, NTF3, NTRK2, NUCB2, OPRD1, OPRK1, OPRL1, OPRM1, PAH, PENK, PER1, PER2, PER3, PHLPP1, PLAT, PLCB4, PLCG1, PLCG2, PNKD, POMC, PON1, POU4F1, PPARGC1A, PRKACA, PRKACB, PRKACG, PRKCA, PRKCE, PRKCG, PRKCH, PRKN, PTGS2, PTN, PTPA, PVALB, PYY, RC3H1, RGS2, RIMS1, ROCK1, ROCK2, RPS6KA3, RPS6KB1, RPS6KB2, RPTOR, S100A10, S100B, SHC1, SIRT1, SLC18A2, SLC1A2, SLC1A3, SLC6A1, SLC6A2, SLC6A3, SLC6A4, SLC9A9, SLITRK1, SMAD2, SMAD4, SMAD7, SNAP25, SOD1, SOD2, SOD3, SPX, STAT1, STAT6, STX1A, SYNE1, SYNGAP1, TAAR1, TAC1, TAC3, TACR1, TACR2, TACR3, TDO2, TENM4, TET1, TGFBR1, TGFBR2, TH, THRB, TIMP2, TLR2, TLR4, TNF, TNFRSF1A, TNFRSF1B, TPH1, TPH2, TSC1, TSC2, TYK2, UCN, UCN2, UCN3, ULK4, VAMP2, VDR, VEGFA, WNT4, YAP1

Column: Table_1.XLSX-D-Unnamed_1
Caption: depression and depression + anxiety; molecular definition of each comorbidity can be found in **Supplementary Table A**  Click here for additional data file
Genes (20): AKT1, AKT2, AKT3, BDNF, CREB1, IL10, IL2, MAOA, MAOB, MAPK11, MAPK12, MAPK13, MAPK14, MAPK3, MTOR, NET1, NFKB1, RHOA, SLC6A3, TAAR1

Column: Table_1.XLSX-D-Unnamed_3
Caption: depression and depression + anxiety; molecular definition of each comorbidity can be found in **Supplementary Table A**  Click here for additional data file
Genes (21): AKT1, AKT2, AKT3, BDNF, CREB1, IL10, IL2, MAOA, MAOB, MAPK11, MAPK12, MAPK13, MAPK14, MAPK3, MTOR, NET1, NFKB1, RHOA, SLC6A3, SLC6A4, TAAR1

Column: Table_1.XLSX-E-Unnamed_1; Table_1.XLSX-E-Unnamed_3
Caption: depression and depression + anxiety; molecular definition of each comorbidity can be found in **Supplementary Table A**  Click here for additional data file
Genes (14): CRY1, CRY2, CSK, DRD2, HTR1A, MAOA, MAOB, MAPK3, NET1, PER1, PER2, RHOA, SLC6A3, THRB
